Paper: PMC4213508
Source: Rummagene, which extracts columns of genes from supplementary tables. Genes are given as human symbols even where the study used another organism, and not in the table's order.

Column: 12943_2014_Article_1439.pdf-7-DNA_damage_response_proteins
Genes (31): NFKBIZ, TGFB1, PRKCA, TGFB2, BLM, TGFBR3, BRCA1, ERCC5, PRPF31, TERF2, ATM, TERF1, TNFSF12, DAPK3, CNOT12, RAD50, SMAD2, PARP1, APTX, SMAD1, MAD1L1, NFKB2, NFKBIE, MRE11, DKC1, NFKBIB, TNFSF10, TGFBRAP1, TINF2, IRAK2, RFC1
